Paper: PMC12105064
Gene lists read by software from the paper's tables and supplementary files (Rummagene). Names were converted to human gene symbols, whatever the organism studied; row order is not kept.

Column: ALL-80-1358-s002.xlsx-Figure_2A-Gene_Name
Genes (422): FTL, ALDOA, SRSF2, ANPEP, LRG1, RPL21, PRKDC, CLU, PSMC1, APRT, YWHAG, CCT2, RPL5, LAMC1, HSP90B1, RTCB, EIF3D, MMP2, COPB2, ATP5F1B, ITIH1, TUBB8, SERPINA1, AARS1, APOC3, MSN, KLKB1, COL6A2, VWF, LDHA, LGALS3BP, PSMD8, GANAB, PPP1CA, ELANE, ACTR3, CORO1A, RPS15A, HPX, NUCLEOLIN, COPA, SERPINA5, GSN, GRN, MVP, AHSG, CAND1, P4HB, CPN1, DPYSL2, HSPA5, RPS18, FN1, DDX5, APOH, XPO7, VIM, TUBB4A, LMNA, HLA-DRA, QSOX1, AHCY, PSME1, A2M, PSMB6, PSMB2, HP, IFIT2, F11, AGT, DYNC1H1, EIF3E, PSMD3, SERPING1, MX1, PIGR, SERPINA10, COPS2, CCT6A, RARS1, LBP, CAD, PFKL, CFP, ATP6V1A, HSPE1, COL6A3, C1R, A1BG, TPI1, ITIH4, RPS16, RAB7A, PPIA, PSMD2, C7, WARS1, RTN4, PZP, F9, FGB, TSPAN14, RPL12, FASN, PSMD7, CLTC, NPM1, SFN, IFI35, AZGP1, DSP, PSMA6, RNF213, MACROH2A1, JUP, BCHE, C4BPB, SAA4, PSMC2, COL18A1, ACTG1, IQGAP1, FLNB, ITIH2, SERPINB5, HSPB1, TUBA1B, RPS12, PROS1, SERPINA3, ATRN, APOA1, PFKP, PLTP, SERPINF1, H3C15, YWHAE, RNH1, YWHAQ, HSPA8, PSMA4, ARF4, MASP2, RPL14, C1QA, FLNA, MYL6, CFH, GC, TF, LRP1, APOE, SPP2, SSBP1, B2M, LDHB, C3, PSMD1, GPI, CTSC, C8A, RUVBL1, C4BPA, TGM3, UBR4, APOA4, CFI, SAA1, EIF3B, USP5, IGLL5, C5, HABP2, FGG, C2, SERPIND1, GBP5, RAB14, CFD, FCGR3A, XRCC5, COMP, PSMA3, PSMB10, IGFALS, GSTP1, RPS4X, NDRG1, CPN2, C8G, HSP90AA1, SAR1B, ANXA4, EPRS1, TXNL1, SYNCRIP, HSP90AB1, WDR26, FCGBP, ENO1, GDI2, REEP5, HBA1, NID1, IARS1, CD5L, F13A1, PSMB9, LARS1, NAPRT, PSMB8, S100A9, EEF2, CCAR2, RUVBL2, TALDO1, LCP1, C1QB, CCT4, H4C1, ARPC3, APOA2, FKBP5, RPL22, F2, PSMD12, CLIC1, PSMD11, MST1, RPS2, RACK1, PDCD6, YWHAH, TUBB4B, TTR, EZR, COPB1, ACTN1, SERPINA4, CALML5, ECM1, LAP3, TNC, PSMB5, DNPEP, LCN2, LGALS7, PSMA1, ALDH3A1, CSTB, DCTN1, EIF4G1, ACTR2, S100A11, NOP56, FARSA, KPNB1, PGD, YWHAB, ACSL1, MPO, PSMA5, PSMB4, LYZ, APOC2, PLEC, C9, CPB2, SPTAN1, AGRN, VARS1, NANS, XRCC6, UBA6, PDCD6IP, F10, EHD1, GPNMB, VTN, RPS9, C1S, CRP, HNRNPK, KIF5B, MYO1F, EIF4A3, FH, BLMH, PSMD14, AZU1, EML4, C6, CPNE3, HPR, VCP, PGAM1, CD81, FBLN1, IFIT3, VCL, FGL2, PHGDH, S100A10, SERPINF2, ARPC4, LTF, ANXA3, PSMC5, YWHAZ, TUBB, OAS3, C8B, HNRNPU, SULT2B1, PRDX1, ORM1, CD9, PSMB3, APOB, CFHR1, GPX3, RPSA, RHOA, PKM, GLUL, MIF, APCS, S100A12, COMT, CTSD, IFIT1, DYNC1LI1, RPL9, CCT5, PIP, APOM, RPS23, TLN1, FCN2, RBP4, PSMA7, LOC102724971, COL6A1, PLG, FCN3, EIF3F, CFB, LGALS1, TUBA4A, HUWE1, CTSG, PSMB1, FBP1, CCT8, ADH5, PYGB, APOC1, RAB1A, ANXA5, DKC1, RPL13, PTPN6, PON1, CKMT1A, JCHAIN, MAT2A, ALDOC, CRYAB, SERPINA6, F12, CD163, DARS1, NIBAN2, FTH1, S100A8, RPS25, PCBP1, FGA, MBL2, RNPEP, AMBP, RPL3, KNG1, MRC1, HSPA4, HRG, GBP1, CD82, ACTN4, APOL1, TGFBI, OGFR, TKT, CCT3, ICAM1, C4A, RPL6, C1QC, PSMD4, H1-5, RAB10, PSME2, PSMD6, RIGI, RPS8, UGP2, AFM, C4B, CAT, PSMA2, APOD, RPL4, RPL7, PSMC3, PGLYRP2, MYH9, PCOLCE, HBB, PSME3, GAPDH, GZMB, BANF1
